Paper: PMC3476294
Gene lists read by software from the paper's tables and supplementary files (Rummagene). Names were converted to human gene symbols, whatever the organism studied; row order is not kept.

Column: zbc36273.nxml--Symbol
Caption: the low efficiency condition and four under the high condition (supplemental Fig. S8b and **Table 2**)  Epigenetic modifiers upregulated under high and low efficiency conditionsHigh efficiency conditionSETDB2WHSC1L1CREBBPSMYD3Low efficiency conditionPRDM1
Genes (5): CREBBP, NSD3, PRDM1, SETDB2, SMYD3
